Paper: PMC10707519
Source: Rummagene, which extracts columns of genes from supplementary tables. Genes are given as human symbols even where the study used another organism, and not in the table's order.

Column: ijms-24-16983.nxml--Downregulated_after_4_Gy
Caption: in the three treatment groups are presented in Figure 2B and Table 2 and **Table 3**  Downregulated OSCC cell proteins after proton compared to X-irradiation. Significantly different expressed proteins are presented (fold change > 2, p < 0.05). Dose groups 4 and 8 Gy in each treatment group were combined in this table as they showed the same tendency, only stronger in 8 GyGene NameATP6V0CACTBACTG1ACTN4ACSL3
Genes (9): ITGA3, SLC44A1, EGFR, SLC7A1, EZR, RAP2B, EHD1, EHD4, SLC3A2

Column: ijms-24-16983.nxml--Upregulated_after_8_Gy
Genes (8): HLA-A, TSPAN4, ITGA2, SLC7A1, SLC1A5, EGFR, EHD4, DSTN

Column: ijms-24-16983.nxml--Unnamed_4
Genes (5): ACTB, ACSL3, ACTG1, ATP6V0C, ACTN4

Column: ijms-24-16983.nxml--Low_LET_Protons
Genes (6): SPTLC1, MRPL12, DCXR, FAM3C, QSOX2, YWHAH

Column: ijms-24-16983.nxml--X-rays
Genes (12): CARS2, TARDBP, PPP1R14B, PSMC2, SDHAF3, GARS1, LAMB1, AP2A1, NUCB1, TOR1AIP1, GRSF1, ACTN1
